Paper: PMC12769564
Source: Rummagene, which extracts columns of genes from supplementary tables. Genes are given as human symbols even where the study used another organism, and not in the table's order.

Column: 41598_2025_Article_1799.nxml-Table_1-Gene
Genes (8): IDO1 IDO2 IL10 IL6 LIF MT-CO1 MT-CO2 TLR4
